Paper: PMC7861915
Source: Rummagene, which extracts columns of genes from supplementary tables. Genes are given as human symbols even where the study used another organism, and not in the table's order.

Column: ECAM2021-2302680.nxml--Target
Caption: a bar graph (Figure 4(b)). Detailed topological analysis results and parameters are presented in **Table 2**  The topological analysis of 54 genes shared by Epimedium, MCI, and AD. Data were ranked by degreeALBAKT1IL6CASP3TNFTP53MAPK1VEGFAEGFAPPNOS3IL10MMP9CCL2IL1BMPOPPARGSERPINE1CRPESR1MMP2TGFB1HMOX1SOD1IFNGICAM1PTENF2IGF2ACHECD40LGNOS2NFE2L2GSK3BMAPTGJA1BACE1CTSDBCHEPON1SLC6A4SLC6A3TTRESR2ADORA2AHTR2ADRD4BCL2HTR1AINSRMAOAGBACHRNA7RUNX1T1
Genes (54): BACE1 PTEN BCHE ACHE ESR2 VEGFA CRP MPO MAPT APP MAPK1 CD40LG PPARG IL10 NOS3 IGF2 GBA1 ESR1 TTR PON1 TP53 GSK3B IL6 IL1B GJA1 NOS2 INSR IFNG BCL2 MAOA NFE2L2 AKT1 HTR2A SERPINE1 CCL2 HMOX1 SLC6A3 ADORA2A HTR1A TNF MMP9 SLC6A4 CTSD MMP2 RUNX1T1 EGF SOD1 F2 ALB CHRNA7 DRD4 CASP3 TGFB1 ICAM1
